Source: Rummagene, which extracts columns of genes from supplementary tables. Genes are given as human symbols even where the study used another organism, and not in the table's order.

Genes (251): BRD2 PMS2 CTNNA1 BCR NOTCH1 H3-3A MRE11 EWSR1 AURKA TBX3 TIPARP BCL2 DAXX NOTCH3 CHD1 PLCG1 FANCF CDH5 NOTCH2 NCOR1 MED12 HSP90AA1 SYK REL GATA1 MEF2B EPHB1 FLT3 MYCL CASP8 ABL1 CREBBP FANCM ABL2 FANCA BRD4 PHLPP2 CDX2 RET EYA2 SOX10 PARP4 TERT BRAF CHD4 KDM5A EPHA3 CCND2 ZRSR2 IKBKE ZNF217 ATRX GNA11 SETBP1 PALB2 IRS2 ERBB2 TP53 CHEK2 FAT3 SEMA3E BCOR TSC2 NUP93 FGF23 ADGRA2 AKT1 PRKAR1A RAF1 MEN1 TSHR NOTCH4 CIC WWP1 ETV4 DOT1L FLT4 AXL GUCY1A2 FANCG MAML1 FOXL2 MDM4 ERBB4 KDM6A TET2 BARD1 ETV1 PAX5 DNMT1 LRP6 ETV6 ARID1B CARD11 APC SOX2 H3C2 ROBO2 TRAF7 FLT1 PTPRD AURKB MSH2 FANCL CDK6 FGF10 ARID1A KDR BCL6 NFE2L2 HRAS SMARCA4 SMAD2 SMARCA1 NKX3-1 PDGFRA RAD50 CDH2 MUTYH SETD2 CUL4B PIK3R2 TNKS FGF14 PGR RICTOR APOBEC3B PIK3CG DIS3 NTRK3 PDGFRB EPHB6 FGF3 FGFR3 KAT6A PARP1 ARID2 FBXW7 FGF6 CYLD RB1 CBL MYC ESR1 EPHB4 FGFR2 DOCK2 KLHL6 IGF1R AMER1 CDH20 EGFR SLIT2 SF3A1 HOXA3 LTK MET EPHA5 PARP3 GSK3B PTEN HGF ITK PTCH1 CSF1R TSC1 SEMA3A CHUK TNFRSF14 BCL2L2 TRRAP IGF2R NCOA3 ATR CCNE1 SPEN GNAS ATM SH2B3 LRP1B PTCH2 MSH6 ROS1 MPL PARP2 ELMO1 NRAS RAD52 INSR FANCE TGFBR2 FGFR1 BRIP1 MYCN FANCI ACVR1B DDR2 PRDM1 CDK12 TNFAIP3 MLH1 PAK5 BRCA2 BRD3 PTPN11 NTRK1 PKHD1 FANCD2 NF2 RAD51 BRCA1 MAP2K4 USP9X GRIN2A GID4 ROBO1 FANCC CHD2 NF1 EPHA6 MTOR BLM ALOX12B CDH1 RAD51C MAP3K13 CTNNB1 IDH2 EPHA7 PIK3CA TMPRSS2 PBRM1 RNF43 GATA2 CYP17A1 FGFR4 IL7R EP300 RPA1 WT1 ERCC2 SMO ALK IDH1 ASXL1 STK11 ERBB3 NKX2-1 KEAP1 NSD1 ERG
Column: pone.0224227.s002.xlsx-SNV-Gene
Caption: Detected genetic variants were illustrated in **S2 Table**  Genetic variants identified were listed.(XLSX)  Click here for additional data file

Genes (55): KRAS BCOR EZH2 ZRSR2 FAT3 CBL EGFR EWSR1 CDK4 ADGRA2 ERBB3 HSP90AA1 H3-3A MSH6 ETV1 CBFB MED12 NOTCH2 ARID2 FANCG SETD2 SPEN INPP4B CTNNB1 MDM2 ARID1A APC SRSF1 ZNF703 MYCN NCOA3 NOTCH3 BARD1 IGF2R PIK3R1 BRD2 ATRX HNF1A DNMT1 ALK RAD50 NOTCH4 ROBO1 ERBB2 NPM1 ROBO2 FGF10 TSC1 MYC ARID1B EPHB6 TP53 KAT6A FBXW7 CCNE1
Column: pone.0224227.s002.xlsx-INDEL-Gene
Caption: Detected genetic variants were illustrated in **S2 Table**  Genetic variants identified were listed.(XLSX)  Click here for additional data file

Genes (125): ALOX12B FGF4 CDH5 BCL2L1 PTEN CCND1 IDH2 INPP4B BRAF FANCA RAD50 TSC2 SRSF1 CHUK PTCH1 MRE11 CDH20 CYLD CD79B GUCY1A2 RNF43 SEMA3A FBXW7 HRAS SMARCB1 PMS2 RUNX1T1 NOTCH3 KIT TP53 BRCA1 DDR2 BCL2L2 SEMA3E H3-3A IRS2 RET EPHA7 NTRK1 FGFR1 DIS3 PAK5 MYD88 CDK6 CTNNB1 PDGFRA PARP1 APOBEC3B TENT5C ETV4 PBRM1 MDM4 FGFR3 CDKN2B RB1 CTCF AKT1 LRP1B ARFRP1 AKT3 CIC MYCN ATM RPTOR AXIN1 GNA13 APCDD1 NUP93 DNMT1 JUN PRPF40B SETBP1 XPO1 SKP2 TRAF7 JAK3 INSR CDH1 ABL2 KEAP1 NOTCH1 CDH2 IDH1 CCND2 BRIP1 RAB35 EPHB6 IKBKE FGF23 SOX9 KRAS PRSS8 ERBB4 RAD52 LTK CBFB FOXA1 MDM2 NKX2-1 FGF6 PIK3C3 PARP3 TGFBR2 RAD51C SPOP CDK4 CDC73 SETD2 H3C2 ERCC2 CDKN2A SOCS1 ETV1 FAT3 MCL1 BAP1 GNAS U2AF1 XRCC3 PHLPP2 AURKB PRDM1 FANCL CYP17A1 ALK
Column: pone.0224227.s002.xlsx-CNV-GeneName
Caption: Detected genetic variants were illustrated in **S2 Table**  Genetic variants identified were listed.(XLSX)  Click here for additional data file

Genes (12): FEV SEC14L1 LNX1 WT1 FLI1 FANCD2OS ALK FANCD2 APOBEC3A PPP2R1A ATM WWP1
Column: pone.0224227.s002.xlsx-sv-GeneA
Caption: Detected genetic variants were illustrated in **S2 Table**  Genetic variants identified were listed.(XLSX)  Click here for additional data file

Genes (10): JPH2 MIEF2 EWSR1 APOBEC3B TPM4 FANCD2 CCDC91 RPTOR FANCD2OS PDGFRA
Column: pone.0224227.s002.xlsx-sv-GeneB
Caption: Detected genetic variants were illustrated in **S2 Table**  Genetic variants identified were listed.(XLSX)  Click here for additional data file

Genes (379): PRDM1 FGF10 IGF2R FGFR2 MAP2K1 NSD1 RAC1 MYCL USP9X CDH20 SLIT2 CDKN2C ASXL1 ESR1 MRE11 PTPRD PTEN NUTM1 GUCY1A2 FGFR3 BARD1 PBRM1 PTPN11 AKT1 CREBBP HLA-A CCND2 CDC73 AKT2 AXL PTCH2 DNMT3A TET2 MEN1 SPEN GATA2 KMT2A TNKS2 TGFBR2 CBFB SUFU NOTCH3 DNMT1 MSH2 ROBO2 FLT1 CCND1 ZNF703 GNAQ VHL INHBA SEMA3E TSHR FGF23 IL7R MYCN CHD4 SF3B1 ETV4 FANCL DOT1L PRKDC FGF7 NCOR1 KMT2C CARD11 SOX10 AURKA PGR JUN KRAS LRP1B RICTOR MDM4 FGFR1 NOTCH4 PARP3 FGF6 ROS1 U2AF1 EP300 EPHA3 CDKN2B TBX22 GSK3B RARA CDK12 KAT6A TIPARP CUL4B BCL2L1 CDK6 SEMA3A PARP1 RAD51C SMARCA4 PKHD1 TOP1 IGF1R CRLF2 CCN6 PRPF40B KDM6A NRAS CHEK2 PRKAR1A FANCE PIK3R2 NCOA3 SRSF7 TNFAIP3 TRRAP RAD51D CTNNB1 CDC42 DAXX PAX5 PPP2R1A ROBO1 TSC1 FANCC ELMO1 FANCI MAML1 EWSR1 STAT3 ARID2 BRCA2 CDH1 SPOP CBL APC BCL6 GID4 ZNF217 CHEK1 MEF2B SF3A1 NF1 RET NSD3 AKT3 BRAF BCR BLM PARP4 APOBEC3B ERCC2 ARID1A CYP17A1 PLCG1 CYLD KDM5A STAG2 RAF1 FGF3 APOBEC3A BCORL1 BAP1 MED12 ERG CSF1R MCL1 FGFR4 PMS2 B2M SETBP1 FANCM ETV5 IKZF1 IDH2 TERT HRAS MYC BTG1 CHD1 GNA11 CDK8 ALOX12B CDKN1B TNFRSF14 IRF4 SYK MLH1 CCNE1 ATR SOX9 SKP2 BRD4 RAD54L FLT3 ADGRA2 MYD88 EGFR ATRX H3-3A ERBB3 NUP93 TBX3 RAD50 RAD51B TENT5C AXIN1 ZRSR2 FANCD2 DOCK2 TP53 TRAF7 LTK ATM SOCS1 APCDD1 CASP8 CDH5 HNF1A LMO1 NPM1 CHUK CDKN2A EPHB6 BRD2 NTRK3 SMARCD1 XBP1 PIK3CG KLF4 HGF NFE2L2 GATA3 STAT4 CDX2 AR IKBKE BTK BRCA1 TMPRSS2 AURKB CCND3 EZH2 FANCF SMO CEBPA CDH2 ETV6 PALB2 AMER1 KEAP1 H3C2 U2AF2 FANCG ARAF RB1 MAP2K2 FGF4 EPHB4 FGF12 RUNX1 KDR INPP4B MUTYH CHD2 MAP3K13 GRIN2A PDGFRB XPO1 ARID1B FBXW7 ERBB4 PRSS8 FOXA1 CRKL RPA1 IGF1 EMSY KDM5C JAK1 MITF CIC RPTOR EYA2 SMAD4 FGF14 ACVR1B NOTCH2 ABL1 IDH1 NKX3-1 PNRC1 RNF43 SMAD2 FOXL2 GNAS JAK3 BCL2L2 FAT3 JAK2 SRSF1 INSR BRIP1 IRS2 EPHA5 CTNNA1 RAD52 ARFRP1 SOX2 PHF6 FLT4 PIK3C3 PAK5 ERBB2 SMARCB1 MTOR SRC BCL2A1 PDK1 RAB35 CTCF BCOR EPHA6 HOXA3 DIS3 CRBN BACH1 PDGFRA SMARCA1 PARP2 CDK4 TSC2 REL DDR2 STK11 PAK3 PHLPP2 ETV1 KLHL6 PIK3R1 MSH6 NTRK1 FGF19 RUNX1T1 MPL XRCC3 GATA1 FUBP1 CD79A NKX2-1 SRSF2 CUL4A FANCA MDM2 RAD51 GNA13 SETD2 ITK ALK EPHA7 WWP1 NFKBIA HSP90AA1 SMAD3 EPHB1 WT1 BCL2 ABL2 RAC2 BRD3 TNKS KIT MET LRP6 MAP2K4 NTRK2 PIK3CA NOTCH1 NF2 CD79B SH2B3 PTCH1 MAP3K1
Column: pone.0224227.s001.xlsx-Sheet1-Supporting_Information_Table_S1_List_of_target_genes
Caption: of 381 cancer genes and introns across 22 genes for rearrangement detection was used (**S1 Table**)  List of target genes.Target genes included in targeted sequencing panel (CancerSCAN™) were listed.(XLSX)  Click here for additional data file

Paper: PMC6867621
